Source: Rummagene, which extracts columns of genes from supplementary tables. Genes are given as human symbols even where the study used another organism, and not in the table's order.

Genes (6): TIMP1, TIMP3, TNF, ADAMTS4, IL1B, TIMP2
Column: JSP2-8-e70051.nxml-TABLE_3-Stimulus; JSP2-8-e70051.nxml-TABLE_3-θSCA

Paper: PMC11840701
